Paper: PMC11421347
Source: Rummagene, which extracts columns of genes from supplementary tables. Genes are given as human symbols even where the study used another organism, and not in the table's order.

Column: main.nxml-Table_1-Terms
Genes (10): APOA1, CPA3, CTSL, FGA, FGB, FGG, LGALS1, MMP28, ORM2, PRG4

Column: main.nxml-Table_2-Terms
Genes (25): ABI3BP, ANGPTL2, ANTXR1, ASPN, BGN, CLEC3B, COL14A1, COL4A1, COMP, CRELD1, ELN, F12, F13A1, FBLN5, FBN2, HNRNPM, MFAP5, MGP, MYOC, PCOLCE2, RARRES2, S100A10, SERPINF1, SFRP1, SOD3

Column: main.nxml-Table_3-Gene
Genes (6): COL2A1, COL4A1, COMP, ITGA2, LGALS1, TNS2
